Gene lists read by software from the paper's tables and supplementary files (Rummagene). Names were converted to human gene symbols, whatever the organism studied; row order is not kept.

Genes (2001): ARVCF, ADAMTS5, CHST9, PRDM13, DUSP8, ANKRD29, TPD52L1, GRIN2D, JAG1, ALKBH3, NDN, NBR1, CDK5R1, MST1, NFE2L1, BRD3, DNMT3A, HSPB2, PAQR3, CFL2, LRP2, TRPM3, APOD, SPRR1B, COPA, GPR148, FERMT3, AMOTL2, INSL5, CDKL2, E2F7, APPL2, USP26, DPF3, ARHGEF25, TGFB3, LMO2, KRT5, ID3, MAGEA8, SLC7A2, CNTNAP2, NR3C2, TMED2, CCL5, LCE3D, FAM107A, PIR, SFTPD, MEF2A, BNC2, CHEK2, DDR2, SSBP2, NCAPH, RXFP1, CTNNB1, MCEE, SSTR4, VPS13A, PCNX2, SYNGR3, SLC16A10, ABLIM1, IMPG2, LRIT1, C1QTNF4, PLPBP, PCOLCE2, EIF3C, ART4, SH2D4B, COL4A1, KPNA5, CYP19A1, KIF3B, FABP6, ATF7IP, ATP5F1A, ZNF639, GAP43, MAP2K4, FMO2, SPIC, SLC9A7, EMX2, VGLL4, SYT14, POLR2I, SBSN, AMPH, TOR1AIP1, WNK2, NOL8, OR2J2, PMEPA1, CFD, SLC2A9, EEF2, MTHFD1L, PAX9, CDK13, CBX7, BBS4, PAPOLB, ZNF10, LPAR6, AQP9, BMPR2, CCN1, IL18, FKBP1A, RPS2, UBE2K, HOXA2, PCTP, MTSS1, GPI, SH3BGRL, ANAPC10, NR0B2, DEFB124, LRRC4C, PARD6G, RBFOX1, RPS6KC1, EIF4E3, ACOX2, PLCD1, PDAP1, PWWP2B, MRPL3, STAG1, DHX29, PEG3, GIMAP5, PLN, RPL7, CHPT1, PPP2R5A, HSPE1, HLA-DPB1, PTPRA, DEFB103A, RYBP, CA9, PRSS27, NTNG1, ZNF594, TMC2, WDR45B, SNAI2, ALK, ADARB1, CILP2, DAZ2, PCBP3, UQCRFS1, CCDC50, NAPG, PRG4, MEX3C, MFGE8, UBAC2, ROPN1, PSG2, HARS1, SUMO2, WRN, KDM5D, OR51B2, TPST1, SENP6, ZNF267, ABHD2, TGFBR3, ATOH8, DLL3, PAX8, LRP10, TMBIM1, OR2A7, OR2H1, H1-2, KRTAP5-8, HACD2, PLCXD2, MAP1LC3B, NFIX, RAN, PRDM5, CD109, NEDD4, MYL9, MUC16, STX12, EIF4A2, SNTB2, FGF4, CAVIN2, TP53I11, IGFBP6, PNRC2, RUNDC1, SFXN4, ZNF608, ZNF177, GAS6, CLDN10, PCGF2, ACTN4, COPS2, DLL1, ITM2A, ELMOD1, IMPG1, SLC30A6, ASGR2, PRDM1, CDKN1C, DDX3X, CPA3, TPD52L2, KNL1, GFAP, IL31RA, H2AC1, STAP1, UACA, GAK, SNTB1, RPL19, MYC, KRT13, PRELID1, CCDC18, GPR153, SMC6, COL3A1, IL12RB2, ADGRD1, FBLN5, TMED10, MRFAP1L1, TENM2, ATP2A1, SYN1, TNNT2, ZDHHC17, SSU72, CSN1S1, BACH2, ABCC6, IL36RN, SPINK5, CDCA2, NFE2L3, MIPOL1, SMAD5, LAPTM4A, CASR, ANGPTL2, FOXP2, RAB21, SLC6A15, SOCS2, MTR, MSR1, PWWP3B, RING1, SEC14L3, IKBIP, MOXD1, INS, DDX21, ECI2, NBEAL1, OPALIN, DSG3, CAV2, RALGAPA1, IP6K1, SLC38A6, CDH5, KHDRBS1, FHL1, HERPUD1, CLK4, APBB2, NLGN4Y, MARCHF4, METAP2, MAMDC2, GSTM3, PEMT, RHOBTB1, CD99L2, SSH2, BDKRB2, SCGB3A1, ECEL1, SPSB4, NR2F2, PRDM10, PHLDB2, SKAP2, UBE2I, SMARCA4, ALDH1A1, SERPING1, PLEKHA1, MS4A6E, MCF2L, PTEN, MMP12, CRLF2, GATA2, S100A4, KMT5B, CLC, DHX35, EPDR1, UXS1, APOB, CACNA2D3, ADAM23, SNX24, RGMA, TRAP1, PDC, ATL1, MSH3, STX17, GRIA1, TMC7, ZC3H15, TMEM47, LMOD1, KLK15, MXI1, PTPRC, FOXB1, MORC1, LDHB, MFAP3, ATF3, CACNG2, TLN2, SLC25A21, SIPA1L3, PALM2AKAP2, SMPDL3A, CAST, POLQ, LIG4, HELZ, IRX1, HEBP1, SLC35F4, DPPA4, TAF7, ARHGEF17, BCAP29, CALCOCO2, BLM, OLR1, TEX9, SIPA1L1, CCN5, IGDCC4, GNAQ, RNF112, ZSCAN26, MGAT2, DOK3, CDK14, OR2F1, CLPSL2, PSMC6, HSPG2, RAVER1, NDOR1, PEX7, RPL10A, MAPK1, LMOD2, TCF4, STX3, COL9A2, HES1, SLC38A1, WNK1, KCNK2, PJA2, CTNS, UBE2R2, LYPD3, STXBP5L, HIF3A, SLC6A19, PTPRN2, H3C3, OLFML3, PECAM1, FBXW11, BCAR1, SP6, NPR2, CCNF, CLDN19, CCN2, LSAMP, CD274, SULT2B1, MEX3B, CSMD2, STARD4, MATN2, MAPKAP1, PER1, BCO1, PBXIP1, SHC1, TLR10, BIRC5, ADAMTS19, ALCAM, RECK, SLC1A4, ZNF302, RASEF, TARBP2, RNASE7, APBB1, CAMK4, YME1L1, ATP10B, PDCD1LG2, ADGRA2, CRISP1, NACC1, LUC7L, CHRNA5, CD69, XPO1, AFDN, CCDC8, CDKL1, SSPN, GGTA1, PARP10, COL4A6, CAVIN1, PPFIA2, RBM39, ACVRL1, MCM10, CLDN12, NRXN1, ARL8B, ZDHHC16, DUSP15, ZNF630, NR2F1, MOGAT2, SLC7A4, RAB15, WASL, BCAR3, NUF2, FBLIM1, MYO1D, CSF2RB, HOMER2, CSTB, DNAJC3, C1S, ARRDC3, CACNA1C, ACKR3, CRB1, CERS6, ZBTB8A, SERPINB6, KRTAP4-1, NME9, SERPINA3, FOLR1, FMOD, CNGB3, ANXA5, PEX14, JAM3, SLMAP, POLE2, WARS2, CHN2, KRT8, MAOB, CCL3, TNFSF13, EPHB2, FLII, ADAMTS9, AP3S1, GDF6, DHX37, PHF14, MAP4K5, PTK7, CALCRL, VGLL1, PCDH9, ZIC3, RBBP7, SPEG, ATP2B4, EMCN, RAB43, TLX2, HP, LECT2, GSTT1, ANO1, KCNH3, PTGIS, ACER2, DNAJA1, DEFB123, STEAP4, FTO, CHRD, WIPF1, MAP2K5, CLSTN2, TOM1, EDN2, SLURP1, TOB2, ESR1, GMDS, SYMPK, INPP5A, FBXO28, CXCL2, LYPD1, PRCP, ADAM32, ARID2, CSTA, IL38, C1QTNF3, NOMO1, PDE4B, HOXB8, GPR15, DOCK2, ZNF280D, CELSR3, USP49, MACF1, TREML2, CPNE8, ICA1L, SERPINB13, OXR1, LEPR, KCNT2, OLFML2A, RORB, EML5, MGP, RERE, MEIS1, GAS2L2, PITHD1, CILK1, PTH, KCNN2, ESD, SMARCAL1, VEGFD, CSDC2, RAD51B, SLC41A3, STARD13, RABGAP1L, C1QTNF8, PPP1R16B, KRTAP7-1, FUNDC2, MSRB3, PROK2, STK38, ARFGEF1, TMEFF2, NOVA1, DAD1, ANGPT1, PFKL, KAT8, ELF1, CRBN, DDIT4L, CPN1, VAV1, TRIM54, CCNB1IP1, AHCYL1, ACAT1, CYP27A1, SCGB1D2, EDAR, BTBD9, RASD1, PMP22, TJP1, EBPL, CLIC3, RHAG, ARMC7, FKBP2, CTNND2, TRDN, DPP10, DPYSL4, BBX, MYO19, ARMCX2, CD81, TAS2R9, PTPRZ1, SRSF7, HLA-E, RNASE11, OSGEPL1, SYNPO2, DOCK5, GDA, TACC1, SETD7, SLC16A8, CD7, ALMS1, SLAMF9, THBS1, JAM2, GGT5, SALL1, UBR4, HTRA3, ACBD5, BIVM, DKK3, SERPINE2, TRIM48, BNIP3L, DNAJC5G, DHX9, AGTR1, SETBP1, XPO7, JUN, ANTXR2, NCOA1, PDYN, RHOJ, ID2, EGFR, ZNF695, CSNK1A1, RPL11, IFNA8, ETV1, NR4A3, HBD, ELP5, GKN2, DNM3, MIB1, OSBP2, CKB, GCG, H2AC13, ABLIM3, EPHA3, ETS2, CHRNA4, CRISP3, FERMT2, PODN, RPA4, COX7A1, CHD6, H4C7, SERPINF1, DYRK1A, LTA4H, DTNBP1, TRIO, SAT2, CDC37L1, NUDT10, ANKS6, RIMS3, DIAPH2, RAD52, S100A9, GNAT1, MAP1B, ZEB2, FXYD1, RO60, MRTFB, LMOD3, SPARCL1, NAV3, LHFPL6, BTF3, HPSE2, PLIN2, H2BC11, PTPRE, HSDL1, CAMK1, HDAC9, GRIPAP1, BSN, ACACB, LRRC15, IVL, CLIP4, NFKB1, UBA3, UBE2C, NF2, RGS17, SMO, ABCA6, SCGB2A1, PAGE5, TSPAN5, CA4, S100A5, TNFRSF6B, FBXL17, NUTM2A, TPT1, NR6A1, GDAP2, ZNF185, CNTNAP1, TLL1, TSPAN16, KCNAB1, CTTN, PELO, SERPINB3, FRMD4A, RBPJ, RASGRP3, SLC26A9, DPT, PRKCE, JPH3, MPPE1, CCK, TCEAL2, TGIF2, TCERG1, WDR18, PTPRK, KCNMA1, LAMP2, CDKN2A, PEX2, ZMYND8, OTUD6A, WFDC9, TIMM44, FYN, UMODL1, LYPD2, ABCG2, EIF3H, MSX1, TCEAL4, MT1G, TPPP3, MEP1B, TAB3, IPMK, TOB1, ADGRB3, LRCH2, SLC35F3, ATG3, ARHGAP18, CCNG1, GLDC, UTY, RHCG, ATP1A4, GTF2H1, MSRA, NPTN, KRT28, KRTAP10-11, LZTS2, MAGEC2, NDST4, SGCA, ZNF25, CRTAP, ALOX12, LMCD1, CORIN, TULP4, PHF11, AQP10, DGKZ, DYNC2H1, BBS1, OR12D2, INSR, GRIK2, GAL, AZIN1, ACTB, TMEM121B, CNBP, BHLHE22, CEACAM5, TAF5L, COL14A1, LRRC70, BRWD1, BTG4, TCEA1, RAB18, TREM1, HTRA1, SYAP1, MUC5B, ZNF275, ZNF560, FBLN2, ETFDH, CACNB2, SLC37A1, CCDC7, PGM5, CUL4B, EMB, ID1, TTC14, SELENOP, CDO1, CRYL1, FOXI1, GPNMB, SLCO2A1, CHCHD4, HAVCR1, EDN3, TRIOBP, CNOT3, GOLPH3, NELL1, ZNF282, CD200R1, DEFB106A, ZNF207, TRIM68, GYPC, KIF4A, PSMB4, ZBTB18, WDR47, PRRX1, VBP1, GET1, CDK5RAP1, RAB27A, OR52A1, MAGEB1, PRLR, ZNF70, ECRG4, PPP2R5C, CD80, GPR52, ULK4, ZBTB25, CELA3B, SPAG5, PLSCR4, TIPARP, ACTG1, HLA-DRB5, CFAP91, SERINC3, SHD, L3MBTL3, TBCA, HSD17B6, GALNT15, HK2, MYO1C, SUPT3H, LAMC2, SCAPER, SNRK, HK1, SLC2A13, GCH1, NRDC, PPARD, VWA1, CLYBL, MYO15B, ANKRD30A, NRP2, PTN, QTMAN, OR2S2, ZMPSTE24, ECE2, FATE1, ADAMTSL2, ACVR2A, GTF3C2, AGO1, GALNT5, TMPRSS11E, NRIP1, SERPINA1, N4BP1, GAL3ST2, TCEA2, COL6A1, ENOX2, GRIN1, RPL15, CASP8, PLSCR1, BCL6, CLIP3, ITGA7, EPB42, MAN1C1, CHIC2, NEO1, LHFPL7, GABRB3, PTPN11, IGSF9, CNDP2, TNFRSF10C, NTF3, KRT4, NUMA1, DFFA, EMILIN3, RGMB, CDCA5, UPK1B, IL17D, LGALSL, HOXC11, NEK7, ZNF628, A2M, AKAP5, CPNE4, LTBP4, RPS15A, ZNF548, NLGN1, FNTA, ADCY1, EIF3A, GIMAP6, HSD17B14, VPS28, LIMK2, ZFHX4, PREX2, MSN, MTCH1, PRKCI, ZCCHC14, NUP50, CD59, CDH7, PDE4A, SUCLG2, SELP, ADAM33, MMRN1, ADGRB1, CDK5RAP2, SCGB2A2, FBXO34, GALNT3, FCGRT, GINS4, KLC2, RGS2, MTA3, ELOVL5, GABPB2, ESRRG, TRPS1, BUB1, PPP1R12C, PBX3, GABARAPL2, UGT2B7, SF3A1, CLPS, ASPN, ACER3, NEDD8, PCDH17, BLNK, SLC25A28, TFR2, KIF2C, TTN, KALRN, ELAVL2, KDM5B, EIF4G2, OSBPL1A, RBFOX2, MARF1, FADS1, UPF2, KLF3, FANCA, FGA, ZPBP, SYN3, TERF2IP, PRND, DSCAML1, CHMP1B, ELK3, SDK1, HIF1A, MNX1, SLC1A2, OPCML, LRTM1, TSPAN8, MINPP1, RELN, FIBCD1, PASK, CALHM2, NFIB, NR5A2, GPR132, NCAM1, JARID2, TANC1, ZFP42, CDK17, MCC, PDCD2, SMARCA2, REV3L, GRIA4, POLR3C, NR1H4, SGCG, TMSB4Y, INSIG1, TUBA1A, ZPBP2, PLVAP, ISLR, LANCL1, THRB, ENPP3, ADM2, WDR7, GNB1, MAP3K20, BAIAP3, FUT6, PLAC9, MUSK, GBP4, SLC45A1, MCHR1, OTP, EID1, HDX, KRTDAP, CREB1, MAK, HARS2, PSMD10, UCHL1, PPL, KRT12, PIK3C2A, USP11, PARD3B, TM4SF1, CSRNP1, KLHL29, PPP3CA, DPYSL3, CELF2, ZHX1, HEXB, OVOL2, ERGIC3, PRSS23, ACTN1, CAMK2D, GALNT17, CNTN4, CNN1, REM1, IGF1, CHRM5, OSBPL9, FZD2, EPHA5, VKORC1, ARL6, ARFGEF2, PDE8A, RPS3A, FAM9C, ABCB1, KRT73, ADH1B, DDX6, THRA, GPR156, LRRC27, INPP5B, RDH12, TNFSF11, MOG, PPP1R3C, MMP2, TMIGD1, ITIH3, TPM1, RIMS4, ABAT, ST18, TNS2, APP, ASIC4, ZCCHC12, FABP4, AIG1, SLC16A5, MAPK10, CTSZ, PLPP3, SUN1, DNAH17, YPEL5, PSD2, PROKR1, PAPPA, CD34, MECP2, PLCXD3, SIGLEC15, ADGRA3, SRP14, ZNF462, USP8, DSG1, KIR2DL4, APLN, NFKBIZ, ELP4, ABL1, ZMYM6, HLA-C, GRIP1, RUFY2, KCNMB1, DIPK2B, LIMS2, GUCA2B, SLC35A5, FUBP3, PSAP, DES, ZNF229, SHROOM3, DHX30, ZNF404, GNG12, DNPEP, RASA4, PRICKLE1, WDR33, CASC3, ANO6, PLD1, NRXN3, CXCL12, SLC17A2, RNF144A, ABL2, ETF1, TGM1, SLC16A9, ARF6, FMNL3, PRKN, TBL1X, OR4N4, POLR2B, TMEM26, UIMC1, EXOC2, LRFN5, AURKB, G6PC2, KCNJ8, EDNRA, KMT2C, GLRA1, KISS1, TCF12, NFATC2, NDUFB5, NOXA1, RBMX, OLFML1, LAMTOR5, CFAP263, OR10A2, GPR108, PRAME, HAND2, GNE, CCDC3, LYVE1, FYB1, SERPINB8, SNX3, CLDN9, ATP1B4, GABRB1, EPB41L2, LY75, UNC13B, ERBB3, PBX1, HDAC5, SORBS2, MID2, ADAM12, ANXA1, PAIP2, CCM2, CNN2, ZNF471, ANKHD1, GEM, HIP1, SPRR2A, PDCD5, BCL2, ART3, FPR1, PSPH, HNRNPF, OSR2, MYOT, TENT5D, HIGD1B, LRIG1, MS4A5, DCTD, FHL5, STATH, RAPH1, COL24A1, ACE2, ECM2, SEC63, HBP1, NOL7, EGLN1, NUP153, SVIL, SCN7A, SYNE1, ARAP2, MBNL2, OMD, PEG10, PANX3, ZMYND11, FBN1, KRT74, SYTL2, HMGB1, CCDC68, DTNA, TUBB6, PRY, ATXN10, ZFP36, CCNT2, CST9, ALPP, SFRP4, AUH, FRAS1, PDGFRB, PHLDB3, HDAC7, CLEC3B, RGS7, LILRB3, ADGRL4, SPOCK1, ITGBL1, SCN2B, OIT3, TRIM61, MBNL1, ADGRG7, TCEAL1, SLC25A39, CAPZA3, RAB22A, NUP210, NDUFV1, BCL11A, ZC3HC1, GRIA2, GIMAP2, ISL1, PHYH, SND1, CBX8, GNG7, SLCO6A1, HCK, CLIC5, ADCY10, PKD2L2, DYNC1I1, PRNP, NFYB, ITPR1, GABARAP, CLDN11, DTX3L, RAB40B, KLF4, LDB2, MAF, VTCN1, TLE1, WDR82, CTBP1, SMOC2, SLC39A10, EMP2, ITGA9, SUGCT, ADH1A, TNPO1, IL2RA, PELI2, STC1, TATDN1, NPAS3, KPNB1, EIF2AK4, GSK3B, ACTA2, APOE, RAI2, FOLR3, ARID1B, GTF2IRD2, FOXO3, MAGEB10, MELTF, EPM2AIP1, SERP1, PPA2, F11, AKAP13, CAPN7, HNRNPA1, CDC42EP2, MOB4, LRRC17, ZFYVE21, KRT7, KLF11, KCNE4, FAM8A1, TRIM52, DAAM1, NPPB, SPPL2B, SQSTM1, CDH8, CCDC54, SLC38A2, MOB1B, GUCY1A1, CACNB4, COL1A2, TTC13, EEF1A1, ADH5, HDAC4, CCND2, EGLN3, ACAP2, KNG1, PPP2R2A, NOXO1, JMJD1C, MAGED1, TRAPPC12, PDGFRA, KISS1R, SLC39A4, MARCHF6, ECT2, ARHGAP10, PCBP1, PAPSS2, ARHGAP21, CD248, PPP1R14A, PPP3R1, CAGE1, CNN3, NKX2-5, HSPA12A, LRRC2, HADHA, RDH11, RMDN1, SGCZ, CLDN5, FAM13A, LMO3, GPBP1L1, PARVA, CCNI, NCOR2, TWIST2, SFMBT2, COX4I2, STARD7, GOLM2, SREK1, SLC15A1, TFF3, EI24, H2BC9, FUCA1, RUFY1, PDCD4, AKR1C3, LRRC7, SLC25A29, RARRES2, CXCL14, RRAS, COL18A1, LOXL2, C1QTNF2, KIF18A, H2BC5, TBC1D8, FCER1A, PARVG, LGR5, JAK2, CAPNS2, GPRASP2, MRPL33, GADD45B, NES, FYCO1, ST6GAL1, MAP1A, KIF22, KCTD7, DMPK, CDKN3, EFHD1, SIPA1L2, ASCL1, NUP37, ZNF292, SPON2, LGALS1, FBLN1, PCNX3, GNGT1, DTWD1, TMPRSS4, NEK2, MUC13, ZNF615, TMEM207, PHEX, TIRAP, EIF1AX, FAP, ECH1, MRC2, MSMO1, LGI4, GRHL3, TIMP2, HSF1, UBE2E1, PLTP, DIAPH3, KAT6B, PAK3, AEBP1, CLCA4, H4C2, RGS5, VIM, CTSE, FZD7, SLC35D3, PRDM8, ATP5PB, MYL6, EXOC6B, PITPNB, SMARCD3, JUNB, GABARAPL1, MGLL, CATSPER4, SAP30L, ZNF626, CYLC2, TNNC1, KLHL24, SNTG2, CGNL1, NDST3, ANO9, GNG11, SIM2, IGFBP5, TNC, PPTC7, P3H3, RPL13A, ZNF613, RAB31, PROM1, CNFN, EPB41L4A, NAALADL2, HPGD, CUL4A, EEF1D, ARRDC2, ADGRE3, RPS24, PCP4, STARD3NL, KCNB2, LRRC8C, RAPGEF1, C7, FREM3, DSTN, DCN, HACL2, RARS1, PSMD3, SPINK7, NYX, SLC26A8, CIRBP, ARHGEF3, PGK1, RARRES1, NOX1, GABRA5, PIK3R1, NFATC2IP, LMLN, MMP19, UCP1, PLP1, COL6A2, NR2E1, POU2F1, WDR17, GRK1, SLIT3, UBR5, WNT8A, CDKAL1, OGN, HSP90AA1, PRODH2, MYLK, WFDC3, BOC, ZBTB16, CYP1B1, FKBP6, NLK, MYL7, RPL8, NAA16, CCBE1, SGCD, FREM2, MUSTN1, SH3BGRL3, H2AC11, SBDS, CHD7, PDK2, SOCS6, SOX6, BAG2, ZFPM1, MYL4, CSRP1, ZEB1, SCG5, EIF3I, SMTN, APCDD1, TBC1D22A, CBR3, CPVL, KLF2, OR1D5, BKGD, CYP2W1, CCS, CDC25C, RHOH, LRRK2, AKAP12, FOXP1, LTBP1, ZHX2, LAMB1, SMAD2, ZNF410, FMO4, BAZ2A, ACTC1, RGL1, MMP23B, GPAA1, ZWINT, FRMD3, PLEKHA5, SPRR1A, HYDIN, FIGLA, RCAN2, ARHGAP6, TBX3, APLP2, TYRP1, RAMP2, RBM3, KRT14, SLC26A3, ELAVL4, KANK2, LY6H, ROR2, GRM5, IL1RN, ABCB8, USP6, DDB1, ARMCX1, ABCC8, COL5A1, RNASE4, ZNF516, UGT2B4, PDE2A, DLC1, KRT15, SRPX, PATE1, STIP1, PCOLCE, EHMT1, MECOM, CDT1, CD302, NFIA, MTPN, RRAGA, CDH13, ZNF138, ARHGAP28, YAP1, LCE1B, KLK13, FOS, EPYC, TNFSF13B, ST3GAL1, CYLC1, SEC23A, FUT2, PCNP, ECHDC2, ANKS1B, COL27A1, HDLBP, RPTOR, SENP1, NUP133, HSD17B11, PPP1R12B, RHOB, ASB17, MBNL3, H3-3B, MYOM1, NDRG2, AKT3, DEXI, MYH11, RAMP1, PTDSS1, PPP2CA, HS6ST2, GOPC, MYOCD, SLC14A2, ERG, ZIC4, SLC37A4, HLA-DRB1, LFNG, NUAK2, TNXB, CAPRIN1, CYP2C18, GSTM5, SDC2, NUDT9, GTF2E1, PTGDS, LIPI, CD99, COX8C, ATP2C1, PDE10A, ZDHHC15, ACADVL, STK25, RBSN, BPHL, GSS, ETS1, BBOX1, CYP3A4, PINK1, MAGI1, TOP1MT, RERG, VAMP2, FOXA3, TFRC, CENPA, RYK, SLC29A2, DLST, CORO1C, FLNC, C1R, SLC22A11, CBX3, NCOA5, GDPD1, LRRFIP1, LOXL1, NTRK2, RPL36A, HSF2, HOXB3, TAX1BP3, GDI2, PHIP, TAS2R13, CNTNAP3, RAG2, TNNT1, EGR1, DPYSL2, FGF2, COLEC12, CPEB1, ZNF444, IDI1, KIF15, UBR1, MGAT5, ZDHHC14, FABP3, IL16, SOX14, ARHGAP20, ATF6, SLC44A1, RFTN1, SNX15, STX7, C1QTNF7, VAPA, MMP3, IFNA13, KCNQ5, NUSAP1, MFAP4, ACO2, POLR1E, CALD1, RAB1A, UBL3, APOL2, GALNT14, HOXC13, MNDA, LAMB2, TEAD1, EZH2, FTCD, DUSP1, MOS, TXNIP, H2AC15, TOX, ENG, ATP6AP2, SUSD2, CBLB, GLTP, MAPKBP1, G6PC1, ABHD3, OR7D2, PSMA3, FCMR, MRS2, UVRAG, DIRAS1, CD4, MYF6, DHRS3, BLK, CCKBR, CP, MRPS18B, KCNJ15, NTSR2, RAC1, CNGA3, COX6A2, PSMA8, TINAG, SNTG1, TPM2, ATP13A4, NRN1, CSF2, LEFTY2, NBEA, TSC22D3, RBMS1, UBA5, PITX1, ELOVL3, F10, PUM2, ADGRG2, CCL21, CLIC1, RBPMS, CCL18, SH3BP2, LRP11, MICU2, IRX2, UBASH3B, NETO2, SMAD6, CD70, EBF2, CSK, GLI2, GSTA4, NAA35, CEACAM4, WDFY3, CTSK, TSPAN4, PPP1R12A, RYR2, NDUFA10, SLC8A1, ERO1A, JADE2, NCKAP1, CLRN1, MAL, DUSP18, ZFHX2, GIMAP1, CDK6, EBF1, ZNF24, MYO9A, TBX15, ACSL1, COL12A1, RPL4, SULF2, SPRR3, SLC17A1, SAMD3, LAMA4, CRYAB, UBQLN3, NPLOC4, ANGPTL3, YPEL2, WNT4, SPA17, NUP88, TAMALIN, TAGLN, CAMK2G, SIL1, ARHGAP22, INHBB, CTSB, STRIP2, PLPP1, DAAM2, MITF, PHLDB1, NEU3, FBXL7, FAM3D, RAPGEF3, SCAMP1, NSD2, CEBPD, ATG16L1, IL17RD, RBP1, LIAS, TNRC6A, GSN, APCS, CYYR1, DMRT2, KLHL6, NSUN4, LAMA2, SEMG1, RGS1, ADD1, KHDRBS3, SP100, SYCP1, SDCCAG8, FNDC3A
Column: 1750-9378-2-16-S1.txt--Gene
Caption: Our major aim was to identify the gene expression profile in HPV **1**  Additional file 1Genes with a significantly altered gene expression in CC  Click here for file

Paper: PMC2034543
